Source: Rummagene, which extracts columns of genes from supplementary tables. Genes are given as human symbols even where the study used another organism, and not in the table's order.

Genes (8): KCTD1, KCTD10, KCTD13, KCTD16, KCTD17, KCTD5, KCTD9, SHKBP1
Column: biomolecules-09-00323.nxml--System

Paper: PMC6722564
